Paper: PMC12404060
Gene lists read by software from the paper's tables and supplementary files (Rummagene). Names were converted to human gene symbols, whatever the organism studied; row order is not kept.

Column: IRNF_A_2552914_SM2852.docx-0-T_cell_subset_panel
Genes (7): CCR7, PTPRC, CD8A, CD27, CD4, CD38, CD28
